Paper: PMC8539787
Source: Rummagene, which extracts columns of genes from supplementary tables. Genes are given as human symbols even where the study used another organism, and not in the table's order.

Column: molecules-26-06163.nxml--Sample
Caption: for sampling point C4 in Chalong Bay, for which BaP could not be detected (**Table 2**)  Real sample analysisC1C2C3C4C5P
Genes (5): C2 C3 C4A C5 OCA2
